Paper: PMC7892456
Gene lists read by software from the paper's tables and supplementary files (Rummagene). Names were converted to human gene symbols, whatever the organism studied; row order is not kept.

Column: Table_5.docx-0-Gene_Symbol
Caption: a target score ≥ 90, we identified 70 candidate targets ( Figure 4A ; **Supplementary Table 5**)  Click here for additional data file
Genes (70): ADGRG2, AKAP12, ANGPTL5, BCL11B, BCL7A, BTG2, CASKIN1, CCL1, CCL20, CFAP300, CPEB3, CREBRF, EPM2A, FAM13A, FAM3C, FASLG, FGF18, GATAD2B, GID4, GLCCI1, GPATCH2L, HSD17B4, IL12A, JAG1, KDM7A, KLF3, KLHL15, KRIT1, LRRC57, MALT1, MAP3K1, MBNL3, MEI4, MPRIP, NFIA, NKIRAS1, NTF3, OSR1, PAN3, PBRM1, PDCD4, PDZD2, PELI1, PLAG1, PLEKHA1, PPP1R3A, PPP1R3B, PRDM11, RAB6D, RALGPS2, RBPJ, RECK, RSAD2, SCML2, SKI, SKP2, SLC30A10, SPRY1, SPRY2, STAT3, SYT15, TGFBI, TIAM1, TIMP3, UBE2D3, VCL, YAP1, YOD1, ZBTB41, ZNF367
